Paper: PMC10728019 (part 2 of 3)
Gene lists read by software from the paper's tables and supplementary files (Rummagene). Names were converted to human gene symbols, whatever the organism studied; row order is not kept.

Column: CAS-114-4732-s014.xlsx-C15_Enriched_Kegg_pathways-Unnamed_1
Caption: Table S9  Click here for additional data file
Genes (149): HSP90B1, COL4A2, PDPN, COL4A1, S100A2, PLAU, FERMT1, BGN, COL7A1, MMP14, TENM2, SCRN1, PPP1R14B, CD109, SLC2A1, HLA-C, KLK5, PRKDC, PTTG1IP, NDUFC2, MFAP5, TNFRSF12A, DNAH5, PDIA6, LAMB3, SH3PXD2A, F3, HTRA1, TPM2, PRNP, EFNB2, PERP, B4GALT1, LAMP1, SPINT2, FTH1, COL1A2, RHOD, CPA4, TAF1D, JAG1, MMP9, IGFBP3, ACKR3, FLRT2, CLSTN1, FSTL3, AHNAK2, SERPINH1, MTDH, TIMP3, FST, TGFBI, TPM1, SPARC, DAD1, LAPTM4A, CALU, SSR3, COL6A1, TMED9, FLNA, ENDOD1, MMP2, AREG, LAMC2, ANXA5, PSAP, CTSV, CANX, DNAJC3, AHNAK, GANAB, CD99, SERPINE2, CALR, ITM2B, B2M, PCDH7, ITGAV, CUL2, APP, COL17A1, PMEPA1, SEMA3C, JUN, CAV1, KRT19, CD24, LMAN1, PRSS23, SDC1, CD59, GJB6, HEPHL1, CAV2, ATP1B3, DST, FN1, ITGB1, SEC62, RTN4, HSPA5, ITGA6, PDIA3, PRDX5, BSG, MMP3, CDH13, AMTN, GJB2, HLA-A, SLC7A5, MMP1, GALNT2, RTTN, COL12A1, P4HA2, SERPINE1, CYB5R1, TNC, P4HB, TMBIM6, P3H2, CD63, COL1A1, TNFRSF21, ARHGAP45, APLP2, CLCA2, PANX1, SLC3A2, RBP1, MMP10, SYT7, AEBP1, CD151, CTSD, LIMA1, ITGA3, MESD, PTK7, ATP1B1, SPCS2, LAMA3, IGFBP7, BST2, THBS1, SULF2

Column: CAS-114-4732-s014.xlsx-C16_Enriched_Kegg_pathways-Unnamed_1
Caption: Table S9  Click here for additional data file
Genes (465): ERN1, JMJD1C, HBP1, IRF3, CLIP1, ZFC3H1, BRD10, SPEN, WAC, PPFIA1, TMEM79, USP15, KLK11, PLCG2, RAB11FIP1, HSPH1, SPAG9, SMG6, CBX4, CCNL2, PRDM1, STARD5, TRIM22, ITPKC, PRR14L, CYLD, CEACAM6, DUSP5, HELZ2, MAFF, SPTAN1, PLAUR, PIEZO1, ERAP2, BTG2, ZFP36, ZNF638, IL4R, ARAP2, ANKRD11, ERBB3, B3GNT5, POLG2, KRT80, RHCG, GON4L, SGK1, TRANK1, KLF6, LCN2, HES1, MACF1, IER5L, ANKRD13A, NPEPPS, RND3, LYPD3, SAMD9L, KDM7A, ODF2L, HNRNPH1, UTRN, HNRNPU, NUFIP2, IPPK, ISG20, RNF149, ELF3, H2BC26, SPRR2D, NIPBL, GPCPD1, CHD4, GPT2, MUC1, IL1RN, ARIH1, ZNF117, COL27A1, ZC3H12A, CREBRF, NCOA3, RNF19A, EPPK1, SAT1, POLR2A, KRT13, SDCBP2, MUC4, SKIL, SP110, ZNFX1, CPA4, PARP14, CSRNP2, NBEAL2, AFDN, BTG1, NCCRP1, GOLGA8B, UGCG, TNFSF10, PPP1R10, ANKHD1, TOB1, CNFN, IKZF1, TRA2B, CSKMT, RNF39, CPEB4, CHD7, SPRR2B, RRBP1, PLA2G2F, SIRT7, ARHGAP26, DDX17, RBBP6, ATG9B, CD82, SOCS1, ZNF292, NRIP1, ADGRF1, NECTIN2, NEBL, CFLAR, HBEGF, PRSS22, NXF1, YME1L1, FBXW7, GADD45G, CLU, NSUN6, SPRR3, PPP1R15A, SFPQ, KLK13, DYNC1H1, ADM, DUOX1, SPINK5, SCNN1A, CD74, BORCS5, RBM47, FAM43A, TUG1, TRIO, GLUL, EGR1, GPRC5A, ATRX, ATG2A, PPL, H2AC11, HLA-DRA, EPHA2, H2BC8, UPF2, IL36G, PROM2, ZC3HAV1, POLR2J3, NR4A1, MPHOSPH8, RASD1, ID2, SPG7, CLDN4, EHF, USP34, MYO6, RBM6, SERTAD1, ANKRD12, S100A7, TRIM56, LUC7L3, ARHGEF5, SETX, PHACTR4, SLC38A2, PDZK1IP1, RESF1, GADD45B, SQLE, NFAT5, PLK3, CDKN2B, ZFP36L2, SVIL, TSPYL2, APOBEC3A, OGA, IFRD1, DENND2C, PCF11, NECTIN4, KDM6B, KRT1, JUN, BIRC3, NFKBIZ, REL, RGS2, GABRE, FAT1, LPAR6, N4BP2L2, GBP2, TCF25, HSPA1A, SLC20A1, TMPRSS11E, ANKRD36C, EREG, IFIH1, MARCKSL1, AKAP13, DHRS9, RNF213, KDM2A, GCC2, KLF4, NR4A2, PKN2, ARGLU1, SCO2, MED13L, AFF4, CLIC3, WSB1, TSHZ2, RALGDS, PRSS8, HLA-E, HSPA1B, TNFAIP3, RNF145, ASH1L, DEDD2, GPBP1, MYCBP2, NUMA1, PPP6R2, KCNK6, CCNL1, MAB21L4, KMT2C, NKTR, FNBP4, SRRM2, ITSN2, RBM39, TMEM165, UPK3BL1, BAZ2A, HIVEP1, TFRC, CEBPB, HMGCS1, LRP10, STAT3, CEACAM5, ALDH1A3, IFI44L, PNRC1, IER3, BPTF, KLK10, THOC2, SBSN, TTC39B, GOLGB1, VEGFA, CDKN1C, SH3GLB2, PRSS27, IER2, FNBP1, BLTP1, MKNK2, HP1BP3, HSPA2, CDK11A, MCL1, BACH1, SCEL, CALML5, HSPA6, NABP1, NFKBIA, FOSB, KDM5B, PLXNB2, APOL1, SRSF5, PRP4K, GPATCH2L, MAP3K11, AHNAK, GBP5, CYSRT1, ATP2A2, SLC28A3, GTPBP1, RSRP1, ATOSA, TUT7, DUOX2, DIP2A, STX16, INSIG1, LDLR, KLK7, EEIG1, GOLGA8A, OGT, MED13, H2BC9, MAST4, CITED2, ZNF207, SOCS3, ARID1B, H2AC6, PI3, IRF1, BIRC6, KDM4C, AAK1, SQSTM1, ZKSCAN1, ZDHHC21, PRRC2C, PNISR, RALGAPA1, CD55, ATP1B1, ARID4B, RNASE7, ANGPTL4, EGR3, SYNE2, ING1, FUS, ZNF644, MX2, C6orf132, HLA-DRB5, ATP6V0A1, S100P, BRD2, IER5, NADSYN1, SERPINB13, IRF7, EIF4A2, FOXP1, DNAJA4, TJP2, VPS13C, KANSL1, UBAP2, A2ML1, GRHL1, RORA, OFD1, ERV3-1, XAF1, SAMD9, HEXIM1, SMG1, KDM5A, TOB2, HPGD, CLDN7, AKAP9, ZNF217, GLS, MED29, NRARP, DNAJB1, ZBTB7A, CHD2, BRD1, ZNF431, POU3F1, VMP1, CD274, KLK6, KRT4, PLAT, CHD9, FOSL2, HERPUD1, MXD1, RDH10, NMRK1, RBM25, OASL, BDP1, IDS, BRWD1, TNF, MAFB, EPS8L1, LMO7, NLRC5, CLK1, CD46, MT-CO1, RSAD2, PPP1R15B, ANKRD17, STAT2, H4C8, TMPRSS11D, EMP1, S100A7A, TACSTD2, VPS13A, SON, HM13, MIDN, SLC5A3, TNFAIP2, KLHL15, DDX60L, PLK2, JUND, TIPARP, KRT23, BICDL2, CDC42BPB, NDRG2, RSRC2, SLK, PNN, BTAF1, YPEL5, FNIP1, TLE4, INTS6, SLC6A14, POR, PRDM2, TMEM45A, ANKLE2, BCL11B, NEU1, CTNND1, FBXO32, DDX3X, JAK2, DNAJB6, CDK12, SREBF1, GGA1, ZFAND5, HDAC10, LAP3

Column: CAS-114-4732-s031.xlsx-OSCC_GB_ALL_MARKER_LOG2-Unnamed_7
Caption: expression of genes in pathways known to be involved in EMT (Figure 2A, Tables **[Link]**)  Table S8  Click here for additional data file
Genes (1684): BIRC5, PMAIP1, MMP9, SMS, LAMA5, PSMA3, RPL30, BSG, DCBLD2, CXCL1, CFLAR, YWHAZ, G3BP1, LAMP2, S100A9, CHCHD10, RPS3A, HLA-DPB1, IGSF3, KRT18, P4HB, CCL4, TMEM40, WARS1, ILF3, CTNNBIP1, GPC1, RTN4, JUNB, IRF3, CLCA2, IL36G, CTSB, COX7A2L, ADI1, PPP1CB, COL5A1, EIF3G, PCM1, CARHSP1, EIF3I, ATP6V1G1, RBM47, PTGFRN, SLC16A1, SEMA3C, FN1, PLOD2, SNRPB, CENPW, SPRR2D, MX2, UBA52, CDKN2A, RPS4Y1, AREG, RPL10, ZFP36L1, CLIP1, TOMM5, RAB31, GON4L, GALNT2, ARAP2, EIF3A, NME1, UPF2, GANAB, CXCL11, MT1E, FAM25A, NDUFA8, TNFSF10, SLC52A2, EIF3K, ARHGAP26, DENND2C, ISG20, MAT2A, SOCS1, TGM1, ANKRD13A, KRT14, RACK1, GCLM, JMJD1C, PHLDB2, KTN1, HES1, CCT5, OAS1, GTPBP1, GPSM2, SBSN, RPL24, GOLIM4, RBPJ, MKNK2, MET, FOSL2, LGALS7, SULT2B1, MAF, SLC3A2, CXCL2, RPL21, CNFN, OGT, AGRN, S100A7, TLE4, REXO2, TMEM50A, DDIT4, PLS3, NCCRP1, SSR3, NRIP1, DYNLL1, CD9, SPINT2, HLA-C, GADD45GIP1, PALLD, CDC42BPB, EEF1B2, LGALSL, PRC1, STARD10, ARL4C, PRSS8, SPAG9, RPS15, HMGCS1, ANLN, NECTIN2, APEX1, CCT3, COTL1, SULF2, SRGN, CYLD, CUTA, ENY2, PTGES3, KCNK6, ARLN, SLC16A3, CYB5R1, DHRS1, ATP5F1E, ATP5MG, PLAU, HIVEP1, NOP56, TUG1, MAN1B1, NREP, PTK7, TIPARP, COMTD1, SSR2, GJA1, NUCLEOLIN, FHL2, MT-ND1, VAPA, CYBA, SRSF3, KLK8, CHMP1B, SREBF1, APOBEC3A, S100A7A, ATP5MK, MED13, RPA3, GSN, ARGLU1, IDS, RNF19A, ATOX1, RNF213, TMEM87A, PRNP, FTL, IFI27, CD276, SREK1IP1, IFRD1, IFI27L2, TMED9, COL4A2, LAMB1, ERH, ACP1, TXNDC17, AKR1C2, IL4R, PPP1R10, TIMM8B, IRF7, RPL39L, TRA2B, ATP5F1C, FXYD5, HNRNPDL, MRPL54, CCNL1, UBE2S, PLCG2, COLGALT1, DYNLT3, TXNIP, RPS28, CALM2, AQP3, ZNF644, ATP5PF, USP34, MT-ND2, SPRR1B, RAB13, ASS1, SOD1, PLAT, TTC39B, TSPO, ATP6V0A1, CALD1, MMP10, EMP2, RPL36A, ACTN1, IFI16, PRSS23, PFN1, EEF1A1, RPS7, DEGS1, IER2, JAK2, MRPS24, SCEL, PPP4R1, ARID4B, EZR, KYNU, BLTP1, SPTAN1, SLFN5, PRDM1, WSB1, MSRB1, CTSC, RAN, CDV3, SAMD9, ATP1B3, PSAP, CCND1, MMP1, CAV2, RPL3, CTTN, CREG1, BRIX1, IGF1R, N4BP2L2, ARID1B, MESD, KRT8, RPL23, HSPD1, CHD9, CLK1, GDI2, BTG3, DKK3, SCO2, STAT3, RPS2, COX7B, TPM1, BAZ2A, KRT19, F11R, ZNFX1, PFN2, MALL, ID1, PPDPF, CHD2, NR4A2, POR, MSMO1, TAP1, NR4A1, CALR, IFI6, PTTG1, VPS13C, HLA-DQB1, PNKP, LDAF1, MTCH1, KRT75, CRIP1, EIF4B, SETX, BRWD1, UQCRC1, S100A6, RSRP1, HSBP1, H2AX, NAP1L1, S100A8, MIDN, FNIP1, PCNX1, EIF4A2, INHBA, APLP2, C1QBP, GGA1, RORA, SRP9, PSMB4, PSMA6, MT-ND5, FTH1, DNAJB1, FSCN1, RPL9, ATF3, SNAI2, PPIA, RPL28, ITSN2, OVOL1, CAST, SCRN1, DST, TP63, SERPINH1, RPL15, SVIL, ARHGAP45, BACH1, APRT, FGFBP1, COX6C, SLC38A5, CCNB1, RESF1, MPZL1, RPS14, CBX3, DDX3X, POU3F1, GJB2, RBM25, BGN, PLAUR, FUS, SNRPG, YWHAQ, CCL5, ZFC3H1, NDUFB6, LRATD1, DCAF13, CDA, PLAAT4, FBXO32, NUMA1, CEACAM5, CD74, SERPINB3, NACA, PTBP3, JUND, EEF1G, CKAP4, FERMT1, CCT6A, EGLN3, IL32, CHMP5, HP1BP3, AKR1C3, HPGD, SEM1, CDK12, COL1A2, ATG2A, SPCS2, MAGEA10, PHPT1, KDM5A, BICD2, PCF11, NCOA7, TCF25, SMG1, CREBZF, CD81, PSMG2, TMOD3, HLA-DRA, SPINK5, DEFB1, ANKLE2, CCL20, MGA, MAGEA4, GBP2, ZNF431, MYCBP2, NOP10, TINCR, MRPL28, NDUFB10, HNRNPA2B1, RAB1B, RPL37A, RPL5, HSPA5, KDM6B, CCL3, PSMB7, SNRPD1, IFI44L, GLRX5, ABLIM1, MMP2, CXCL9, IGFBP2, SERPINB5, MT-CYB, C1S, MDK, MRPL52, HSPA8, TUBB2A, PSAT1, KANSL1, TMCO1, NRP2, SYPL1, RTTN, MRPL41, CANX, PARP1, ODC1, BST2, NICOL1, GLG1, GABARAP, HTRA1, DSTN, DNAJA4, PSMA7, BBLN, TUBA1C, PRSS27, CXCR4, SNRPF, SRSF9, POLE4, TM9SF2, ITGA3, PDIA3, KLK9, MYL12B, ISG15, KLF6, IDO1, SEC61B, TPR, ANP32B, COXFA4, PSMB2, TOMM6, SLC28A3, TAP2, STOML2, GPM6A, RBBP6, HNRNPH1, PDCD5, BCL11B, CAVIN3, POLR2L, SUB1, GABRE, HMGB1, CSRNP2, HNRNPA3, DDX60L, HMGB2, P4HA2, FNBP1, ACSL3, RPL29, NAA20, TRIM16, SEC62, PGK1, SAT1, GALNT3, TRIM56, ANGPTL4, CDKN1C, ALCAM, H1-2, CIB1, IQGAP1, GSTP1, TRANK1, RPS24, CEACAM6, BCAM, SLC7A1, TMEM258, ITM2B, ZNF217, CXCL14, NABP1, HSPA2, IPPK, AKR1B10, RPL13A, ZFP36L2, LGALS1, GJB6, GADD45G, BRMS1, NCOR1, CSPG4, CD55, DNAH5, RBM39, CCDC85B, SH3BGRL3, FKBP1A, LRP10, ZNF750, QSOX1, MT-ND4, GPR15LG, TCOF1, DSP, HSP90AB1, RBM4, RDH10, SDC4, IFIT2, OST4, PRSS22, LTBP1, FAM162A, ASPH, ADIRF, SSRP1, CD63, DAD1, GRN, KIF13A, ITGB6, ANKRD36C, AP2S1, RPN2, B4GALT1, GPX2, CST3, HEPHL1, CALU, TPX2, GADD45B, YPEL5, PPP6R2, CLU, GLTP, SPRR2B, ARHGEF5, RPS18, CLIC3, ADGRF1, PLK2, SERPINB13, PSMB9, DSE, SLC25A6, BORCS5, LGALS7B, SRSF7, XAF1, PPP1R15A, EEF1D, SAA2, SERF2, FBL, SSR4, NKTR, NFAT5, DNMT1, CTNNAL1, PDPN, DUSP6, PPP1R3C, LTB4R, FGD6, KLF5, EFNB1, NDUFB2, TAPBP, SLC75A1, METRNL, ATP5PD, DUOX1, RPS17, TPSB2, SERPINE1, MAPK13, MCL1, CCT7, NDUFA1, ALDH3B2, CDKN2B, NHP2, KMT2C, SCPEP1, OASL, MDFI, BTAF1, RPL7A, NBDY, NSG1, WAC, PGAM1, EEF2, RPL27A, S100A11, CYC1, TPT1, BPTF, FLRT2, HILPDA, TMPRSS11D, EPHA2, GCC2, AAK1, UBE2L6, NEDD8, MYH9, EIF3H, HBEGF, CHCHD2, H2AZ2, DYNC1H1, ARPC2, TMSB10, CITED4, PIEZO1, INTS6, XRCC5, EIF5A, TMEM160, THOC2, KLK5, IFIT3, MIMS1, AIP, RPS13, HSPA1A, ALDH3A1, RSRC2, TGFBI, PDIA4, PFDN6, PLGRKT, SLURP1, RAB11FIP1, IFITM3, TENM2, TMPRSS11E, CREM, SERPINB2, UBE2C, BNIP3, SQSTM1, HLA-DRB1, COL6A1, ALDH1A3, MARCKSL1, MZT2B, YME1L1, MAL2, PHB2, RALGDS, PFDN5, LSM5, TUBA1B, NIFK, ASPM, DSC3, MRPL11, MT-ND3, ARPC3, KDM5B, PROM2, S100A14, SRM, COL17A1, SEC63, MT2A, KLK7, NIBAN2, LGALS3, CCNA2, AKAP13, RPLP2, PRMT1, EGR3, ANAPC11, PANX1, AKAP9, NDUFV2, HNRNPD, CSTB, SAA1, EHBP1L1, ZBTB7A, MAGEA1, ZDHHC21, AURKA, CPEB4, NENF, SRRM2, ATRX, IFIT1, CLTA, KRT1, RPS3, TIMP3, CEBPB, TMEM265, FADS3, YWHAE, B3GNT5, CLPTM1L, ITGA2, RBM6, SAMD9L, GALNT6, REL, NFE2L1, ACKR3, SPINT1, MGST1, ATP1B1, NDUFC2, CCDC47, B2M, GUK1, TMPRSS13, ITGAV, RBM3, NSUN6, COX8A, SYT7, FABP5, HMMR, H2AJ, BTG1, RTRAF, SGK1, KRT13, HSPE1, CBR1, HMGB3, ING1, METRN, HYOU1, PAICS, CLTB, KRT6A, PTPRK, MMP14, NECTIN4, TMEM45A, BANF1, GAPDH, SUPT16H, ARIH1, EI24, CUL2, RPL22, UQCRQ, EHF, OS9, FOS, RPL34, TRAM1, H2AZ1, INF2, LAMTOR4, EIF2AK2, TNFRSF21, DIAPH1, TSC22D1, TNC, AMD1, COL16A1, PNRC1, HLA-E, PTPRZ1, HEBP2, PKN2, ZFP36, EREG, RPL35A, AP2B1, PPP1R15B, DIP2A, LSM4, PNN, TSTD1, OSTF1, PEBP1, LAMB3, SLC6A14, ZNF638, NIPBL, PABPC4, SERTAD1, FSTL3, MAFB, FAT1, MYL12A, RHOD, PSMC3, RPL26, TMTC3, GPX4, GSTM3, DHCR7, MMP3, OFD1, BAG1, DSG1, IFI44, PI3, SDCBP2, MIS18BP1, KRT4, PRR14L, PLA2G2F, ASH1L, IFIH1, DUSP5, TK1, RNASE7, MT-ATP6, ARPC1B, TSPYL2, ZNF207, KRT17, TUBB4B, SERPINE2, STARD5, SQLE, TFRC, NOL8, PRRC2A, SOD2, STAT2, KLF4, RPL36AL, CLDN7, RAB25, PSMB10, CHD7, CD59, RBP1, HDAC10, PCLAF, AFF4, EPS8L1, ANXA2, MYL6, UBL5, CCNB2, EIF4G1, PDIA6, RPL18, ECM1, RRBP1, STX16, ANKRD11, ADAM9, RABAC1, APOL1, HMGN2, TUBB, LAMC2, TRIM28, SDC1, MT1X, SLC20A1, IER3, ANKRD17, SERP1, RPL4, EID1, EIF3B, RPS16, KIF20B, TM9SF3, CD46, SLC7A8, ATP6V0E1, UBB, TCEA1, SESN3, SLC5A3, SCD, TYMS, UQCR11, PTTG1IP, FAM43A, EIF5, POLR2G, NRARP, SELENOP, RABL6, RPS29, VDAC1, DAPL1, NDUFB9, COL12A1, HLA-DPA1, ITGA5, SLK, CFH, DEPDC1, KLK10, ATP6V0C, TAF15, PTMA, NECTIN1, RSL24D1, ENDOD1, POLD2, ANKRD12, SRI, UHMK1, IL1B, PRDX6, ATP1A1, TPM2, CKS1B, IL36RN, CALML3, HIF1A, RAB10, PPP1R14B, ATP2B1, PRDM2, RPN1, MRPL12, IRF1, TOMM40, H2AC6, SYNCRIP, GPNMB, CA2, UBAP2, COL4A1, MUC4, SLC2A1, ID2, TYMP, FBXW7, ZFAND5, PRKX, RPL35, SPRR3, SORL1, COPS9, TPPP3, SMC4, CSKMT, CDK6, CRTAP, TMEM106C, PRKDC, TRIM22, NDUFA13, RPL27, DDX5, SNU13, DDX60, HSPA9, DHRS9, KPNA2, CREBRF, ATG9B, RALGAPA1, KLK13, RPS25, SSBP1, SEC61A1, PTMS, MACF1, P3H2, PSMB8, MICOS10, ADAR, NBEAL2, NAMPT, LAMP1, RRM2, DNAJC3, COXFA4L2, UQCRH, AKR1C1, PLXNB2, RPL41, MT-CO2, SRSF5, E2F3, STMN1, AMIGO2, SKIL, SACK1A, TANC2, RSAD2, TPBG, PTK2, HM13, MUC1, HMGN1, RHOV, ERAP2, APOE, GSTO1, H1-4, PHACTR4, MTDH, FOSB, ZNF292, S100A12, ITGB1, RPL19, IMPDH2, HOPX, RPLP1, TMSB4X, SLC38A1, CDK11A, GOLGA8A, KLK12, FKBP4, UGCG, MAP3K11, KLK6, HEXIM1, GBP1, PHLDA1, PPIB, HMGA1, EMP1, AEBP1, LDLR, RPS19, KRT5, EIF4EBP1, NDUFS6, DLG1, OCIAD2, CTAG2, KRT80, OAS3, TOB2, OGA, MT-ATP8, PRRC2C, STOM, CA12, MGST3, NFIA, CD109, NRG1, ESD, SFPQ, KRT10, RPL14, MAPK6, IGFL1, OAZ1, DDX21, TNF, VCP, NUDT1, HNRNPA1, MTAP, NNMT, CLMB, RNF39, C12orf75, SERINC2, ATP5MF, H2BC9, RPS27A, COX7A2, CRCT1, HSPH1, SOX4, JPT1, CD82, BRI3, EGR1, JUN, RPS23, GTSF1, POLR2A, SYNE2, GNAS, DUT, PCBP1, H2AC11, RPSA, PSMA2, ID3, KRT15, COL3A1, BIRC3, VARS1, APP, TRIO, CD44, SLC25A5, MFGE8, LDHB, RPL8, ATP5F1B, LY6K, BIRC6, RPS21, JAG1, PCNA, SLC25A3, HBA2, OSTC, VEGFA, DSG2, DNAJA1, CXCL8, SERPINB1, PHLDA2, TNS4, INSIG1, LAMA3, ELF3, RPS5, RPS27, FOXP1, IGFBP6, RAB38, RAB32, MFAP5, MPHOSPH8, PSMB1, CLNS1A, NUSAP1, EIF4G2, BRD1, KDM7A, PRXL2A, EIF4A1, TMEM54, ILF2, HSPA1B, ZNRD2, HERC5, DLGAP5, POLR2J3, PTHLH, BDP1, CCND2, SF3B6, CBX4, TAGLN2, MT-CO3, H1-0, PTGS2, ACTB, LPAR6, TMPO, RBIS, H4C3, MMP13, HINT1, CCT2, NDUFS5, SPATS2L, CD274, LUC7L3, ATP2A2, MKI67, ATP5MC1, PKP1, PARK7, NEU1, NEBL, KRT6B, PTPRF, FLNA, LAP3, IDH2, ANXA5, AHNAK2, RPS20, ACTN4, FAM3C, SNRPD2, MRPL3, DSC2, KRT6C, MRPL51, CDH3, COL7A1, TPM3, CHD1, GLS, CENPE, NOP53, ITGB4, CLIC1, ADAM17, NDUFV1, CFL1, GOLGB1, NPM1, SEMA4B, PDZK1IP1, DBI, TMBIM6, COX6A1, PRDX5, BTF3, IER5, SCNN1A, COX4I1, COA4, MRPS34, EIF3F, MAGEB2, RPS6KA4, SNRPE, COX14, S100A13, MED13L, FXYD3, AFDN, ENO1, SERPINB4, GRHL1, POMP, SPTBN1, LAPTM4A, HSPB1, RPL38, PRDX2, MAZ, RAET1L, SPRR2E, GPBP1, TNFAIP2, HLA-B, PRP4K, SEC61G, BASP1, RIGI, RPL22L1, SLIRP, GLRX3, PALM2AKAP2, NEFL, PDLIM1, RPL6, GPCPD1, CASP4, AMTN, FEZ1, ZNF185, SUN1, RPLP0, IER5L, MT-CO1, ADH5, GPATCH2L, FST, VAMP8, TMED7, RPL39, RPL31, CXCL3, GLUL, MAB21L4, HMGN3, CLSTN1, DDX17, FAU, H4C8, CD47, HSPA6, MYO6, SKP1, ANKRD22, LIMA1, DUSP2, SUMO2, EEIG1, KDM4C, HNRNPK, ATP5MC3, CPA4, RNF149, CKB, RPS11, BRD10, PSMD2, EPSTI1, IVNS1ABP, NFKBIA, S100A10, LY6D, LY6E, NPTN, SLC7A5, MSN, CASP14, EMP3, GBP6, DUSP1, RPL7, TIMM13, SLC1A5, KRT16, UTRN, PERP, OAS2, CEBPD, KLK11, HERPUD1, KLHL15, FAT2, TMEM59, FNDC3B, SP100, TNFRSF6B, RPS9, S100A16, ODF2L, LSM3, ERN1, HLA-F, DUOX2, CKAP2, MYDGF, ATF4, ITPKC, SKA2, PSMB3, SPG7, COX7C, NUCKS1, IGF2R, CALM1, CD99, CKAP5, SON, CDH13, RPS10, MX1, CALML5, ATP5F1A, CKS2, TNFRSF12A, CITED2, DEDD2, DSG3, DMKN, HBP1, TUBA4A, TMEM79, CYB5A, IVL, GPT2, THBS1, VIM, TIMM10, PRSS3, HLA-DRB5, RPS8, CRIP2, LDHA, TMA7, NAGK, CYSRT1, GBP5, ZKSCAN1, HSP90AA1, CD151, SRSF11, HNRNPF, MXD1, IGFBP3, NXF1, NME2, COL1A1, HNRNPU, ERV3-1, TUFM, TRMT112, RPL18A, CPNE3, CCNL2, RND3, SLPI, IL1RN, BRD2, NPEPPS, ANXA1, PRDX1, POLG2, RANBP1, PA2G4, IGFBP7, PLK3, RNF145, PSME1, TARS1, ANKRD37, COL27A1, COMMD6, SPRR2A, VDAC3, C6orf132, ATL3, RASD1, RHOB, CSRP2, FOXM1, BTG2, FLNB, CDC50A, USP15, RPL32, AHNAK, PGF, LCN2, APOL6, FNBP4, HERC6, ATP13A3, DEK, RAD21, NASP, GOLGA8B, CTNND1, TRAPPC2L, GBP4, SPRR2G, RPS4X, RCN2, MAFF, NADSYN1, MIF, ZC3H12A, SET, MT-ND6, MYO1B, SLURP2, YBX1, LMO7, SPEN, TSC22D3, ACTG1, VMP1, RHOC, CRABP2, GLO1, PKM, SLC38A2, ITGA6, TAF1D, RPS12, TXN, RAB11A, PITX1, IFI35, SAMHD1, NUDC, KDM2A, EIF3E, GAS6, EFNB2, NTMT1, NAA38, LMAN1, PARP14, HELZ2, H2BC26, UPP1, PLP2, NRDC, CSTA, TOP2A, NFKBIZ, ANKHD1, TSHZ2, NAPRT, CTSL, NDRG2, SHISA5, KRT23, TUBB6, RPL11, PPM1G, PDLIM4, C1R, PLEC, LSR, DRAP1, NDRG1, MED29, DDR1, GPRC5A, NLRC5, MAD2L1, MIB2, DNAJB6, TKT, ATOSA, COXFA4L3, ERO1A, BICDL2, CD24, CHD4, CTSV, SERPING1, S100A2, CENPF, KPNB1, IKZF1, SEPTIN2, PSMA4, EPPK1, YAP1, LYPD3, SDCCAG8, LSM7, MT1G, PPFIA1, RRAD, ARHGDIA, SIRT7, F3, RGS2, RALBP1, NUFIP2, LMNA, SELENOH, MRPS21, SRP14, ATP5MC2, PSME2, KRTDAP, TMED10, JUP, QSER1, ZC3HAV1, MRFAP1, TNFAIP3, RPS6, CCDC25, UPK3BL1, CDC20, PMEPA1, PNISR, WDR1, RPL17, RPL10A, PICALM, PABPC1, TGOLN2, LGALS3BP, MZT2A, CAV1, PYCARD, CRIM1, RPS26, ADM, SNRPD3, PLEK2, EIF1B, RPL12, SPARC, CDKN3, RB1CC1, LRRFIP1, PTGS1, MRPS33, NFE2L2, SOCS3, RSF1, SH3GLB2, SH3PXD2A, TIMP1, RPL13, LAD1, STAT1, ACP2, TOB1, RNMT, ATP5MJ, SIVA1, TJP2, SMC1A, PPL, ZDHHC12, PHB1, SLC39A6, SPTSSA, CXCL10, NMRK1, TMEM165, HSP90B1, NOLC1, RPL23A, CTSD, RPL37, RHCG, SFN, C6orf62, DCUN1D5, ERBB3, A2ML1, PBK, CAVIN1, HLA-A, PCNT, LAMTOR1, VPS13A, EIF3J, TUT7, KDELR2, RPL36, ZNF117, TACSTD2, MAST4, ATP5ME, ARL6IP1, TGFB1, CLDN4, CDH1, UQCRB, SMG6, PCDH7, MT-ND4L, EGFR, HNRNPM, TOMM7, RPS15A, SP110, TECR, BLVRB, NCOA3, S100P

Column: CAS-114-4732-s011.xlsx-Table_S13-Unnamed_0
Caption: enriched with the expression of EMT, invasion, and metastasis gene signatures (Figure 2A, Table **S13**)  Table S13  Click here for additional data file
Genes (109): TALDO1, SAT1, CDC42, PSMD7, MAN1A1, ADH7, THOC3, B2M, MDH1, VGLL3, EHD2, LAMA3, PDLIM1, NQO1, PDPN, HSPB1, TMSB10, ANGPTL4, CCT4, HSPD1, ARPC1B, CYBRD1, NDRG1, ITGA5, PPT1, MYH11, KRT5, ATP2B1, ZNF594, AKR1C1, LOXL2, TMEM14A, CCT7, GSTM3, TXNRD1, HSP90AA1, CNBP, HLA-B, MSH6, S100A10, HLA-E, CTSB, CD59, LTBP1, LAMB3, SH3BGRL3, CAV2, ITGB4, ABCC1, BST2, ISG15, SLC47A1, TNFRSF21, AKR1C2, COL1A2, IDH1, SDC4, ITGB1, CYB5R1, APOL1, ETFB, ALDH3A1, NHERF1, IFITM3, DNAH17, LIMA1, CD9, SLC16A1, SERPINE1, CALD1, KRT14, CHRM3, ANXA8L1, SLCO1A2, CST3, SFN, HLA-A, FTL, COL17A1, S100A2, PSMD11, AHNAK2, HLA-C, TPM4, FILIP1L, MT2A, MSH2, PGD, DST, MAGEA3, LDHB, CDH3, SERPINB5, CAV1, ANTXR2, ILF2, FLNB, CCT5, ETS2, SLCO4A1, TGFBI, PDLIM7, LAMC2, MYL12A, AKR1B10, ACTN1, KRT8, IGFBP3, SLC38A2

Column: CAS-114-4732-s011.xlsx-Table_S13-Unnamed_1
Caption: enriched with the expression of EMT, invasion, and metastasis gene signatures (Figure 2A, Table **S13**)  Table S13  Click here for additional data file
Genes (170): MCM7, CLSPN, MRPL51, CENPL, NOP58, SNRPG, H4C3, FAM111B, AUNIP, GTSE1, BRCA1, PAICS, CCNB1, DNMT1, TPX2, C5orf34, GMNN, ARL6IP1, ANAPC11, PLK1, SMC2, CYCS, CCT5, WDR76, SMC4, CCNA2, HSP90AA1, ARHGAP11A, SLBP, CCNE2, POLD2, TONSL, PCNA, NCAPH, ANP32B, GINS1, CDC6, SLIRP, TMEM106C, CDT1, ERH, SAE1, NCAPH2, HJURP, SLC25A5, HMGB1, TUBG1, RAD54B, NCAPG2, BIRC5, IQGAP3, SET, H2AZ2, NDUFA6, ZWINT, CENPN, ATAD2, SNRPF, SULT2B1, NCAPD2, SIVA1, HMGN2, SNRPD2, CDC20, CKS2, TK1, AURKB, HMGB2, NUCKS1, HNRNPA2B1, PSMC3, GINS2, RAD54L, TUBB, UBE2C, RRM2, CALM2, FANCD2, E2F2, RFC5, TMPO, KNSTRN, PRC1, ANP32E, DNAJC9, CENPH, RANBP1, TYMS, SPAG5, CENPF, SNRPD1, TOP2A, LSM3, EXOSC8, RPA3, ECT2, MCM2, CDK1, CSE1L, DDX39A, KIF11, ORC1, SKA2, PERP, RAD21, TUBB4B, MCM3, FANCI, SNRPB, DHFR, SNRPE, TIMELESS, KIF23, GINS4, KIF18B, LSM4, ANLN, PSMB3, NEK2, KPNA2, DUT, LSM5, MCM4, CYC1, MCM5, PTMA, RRM1, CKAP5, ILF2, HSPD1, DEK, CCNB2, CBX3, DTYMK, ORC6, CENPI, U2AF1, E2F8, SHCBP1, CDKN3, BANF1, DEPDC1, HSPE1, KIF22, MTFR2, RFC2, MAD2L1, MELK, STIL, FEN1, UBE2T, SPC25, RAN, TUBA1B, TRIP13, NME1, NUSAP1, PRR11, CKS1B, STMN1, AURKA, CACYBP, H2AZ1, PTTG1, CBX5, RBL1, RFC4, KIF14, KIF2C, MASTL

Column: CAS-114-4732-s011.xlsx-Table_S13-Unnamed_2
Caption: enriched with the expression of EMT, invasion, and metastasis gene signatures (Figure 2A, Table **S13**)  Table S13  Click here for additional data file
Genes (19): BGN, TGFBI, MYL12A, B2M, CDC42, ITGB1, CDH3, S100A2, CAV1, HLA-DQA1, COL1A2, UBD, KRT7, ACTN1, LDHB, PDPN, MT2A, ETS2, LAMC2

Column: CAS-114-4732-s011.xlsx-Table_S13-Unnamed_3
Caption: enriched with the expression of EMT, invasion, and metastasis gene signatures (Figure 2A, Table **S13**)  Table S13  Click here for additional data file
Genes (39): CYP2W1, A4GALT, ARHGAP11A, FXYD3, SULT1A1, FAM111B, ALDH3A1, KIF11, NPM1, GPX2, DHFR, MUC4, STIL, H2AZ1, TM7SF2, RRM2, KIF14, HMGN2, CES1, EPCAM, RHCG, CDC6, CYP4F11, ABCC1, TRIP13, E2F8, MELK, TUBA1B, BCAN, SHCBP1, GINS1, TUBB, ORC1, CLIP4, RIT1, SCNN1A, CDK5RAP2, AURKA, ALCAM

Column: CAS-114-4732-s011.xlsx-Table_S13-Unnamed_4
Caption: enriched with the expression of EMT, invasion, and metastasis gene signatures (Figure 2A, Table **S13**)  Table S13  Click here for additional data file
Genes (116): RFC2, MCM7, TONSL, STIL, CENPN, RFC4, STMN1, CDKN2B, RBL1, E2F8, PAICS, CLSPN, HMGB1, CBX5, POLD2, ARHGAP11A, CENPH, ATAD2, MCM6, RANBP1, PCNA, AURKA, DNMT1, DTYMK, SPRR1B, TUBA1B, GINS4, PTMA, DEK, MCM3, UBE2T, SKA2, CDK4, FAM111B, H2AZ1, TMPO, SLBP, SLC25A5, SULT2B1, DNAJC9, TK1, GPR15LG, H2AZ2, E2F2, LSM5, TIMELESS, TUBG1, ORC6, HJURP, FANCI, UHRF1, CDC6, ORC1, MCM4, RAN, CSE1L, RRM2, ZWINT, TUBB, PERP, ECT2, SHCBP1, KIF14, ERH, TYMS, NDRG1, CCT5, GMNN, MCM2, NME1, GINS1, FEN1, BRCA1, RPA3, CYC1, CENPL, DHFR, MCM5, C1QBP, KPNA2, SNRPE, MELK, FANCD2, HMGB2, SMC4, HSPE1, SNRPG, SNRPB, KIF11, LDHB, HNRNPA2B1, RFC5, GINS2, CKS1B, CDC45, SNRPF, CDT1, CDCA7, TRIP13, MTFR2, DUT, AUNIP, LSM4, SNRPD1, DTL, WDR76, RRM1, CCNE2, SIVA1, NCCRP1, HMGN2, SLIRP, HSPD1, MASTL, RHCG, CBX3

Column: CAS-114-4732-s011.xlsx-Table_S13-Unnamed_5
Caption: enriched with the expression of EMT, invasion, and metastasis gene signatures (Figure 2A, Table **S13**)  Table S13  Click here for additional data file
Genes (63): ITGA5, LGALS1, TNFRSF12A, S100A10, MYL12A, LIMA1, SH3BGRL3, SPARC, LAMC2, ITGB1, ANXA5, SERPINE1, ZNF208, KANK2, ACTB, TUBA1B, ENO1, TMSB10, CTSB, UBD, ASTN2, ORC4, PFN1, KRT7, PDPN, TPM4, CAV1, TENT5C, CD59, ARPC1B, LAMA3, TAGLN, LAMB3, B2M, AKR1C2, FN1, AKR1C1, MYL12B, ANTXR2, MAB21L3, CASP14, PDLIM7, TGFBI, CHRM3, ARPC2, FXYD5, LOXL2, S100A2, THBS1, SERPINH1, SLCO1A2, CFL1, VIM, COL1A2, ACTN1, CALU, MT2A, BGN, NT5E, COL5A1, PKM, CDH3, CAV2

Column: CAS-114-4732-s011.xlsx-Table_S13-Unnamed_6
Caption: enriched with the expression of EMT, invasion, and metastasis gene signatures (Figure 2A, Table **S13**)  Table S13  Click here for additional data file
Genes (218): BMP8B, SERPING1, NPNT, TUBB6, CHRM3, DDIT4, LAMA3, DST, TMEM212, TREM2, ITGA5, STEAP4, FREM2, KRT6C, SYNPO2, ACTB, HSPD1, ARPC1B, CAPN2, CDR2L, SLC2A1, IGFBP2, STON2, VDAC3, KLK6, CARHSP1, TMSB10, RHOC, MPPED2, PKM, ETS2, CAV1, GUK1, TNFRSF21, SPC25, SFN, LOXL2, ITGB1, SLCO1A2, TMBIM6, PDLIM1, LDHA, SDC4, MT1E, PSMD11, SERPINE1, SLCO4A1, CASP14, LAMC2, NDUFB9, SLC31A2, IVD, COL17A1, ADM, EREG, NDFIP2, MYL12A, TMBIM1, ACTG1, RPL37, CD59, AP3S1, SULT1E1, KRT14, LPXN, COXFA4L2, PLIN3, MYO1E, SLC38A2, UGT8, ZFP36L2, TPM4, PLEK2, KRT6A, ZNF286A, S100A9, KRT19, PPT1, MFAP5, EDN2, TIMP3, FKBP9, SHISA9, ZNF568, SLC16A1, PFKFB3, LIMA1, MT2A, PGAM1, CAPG, SLC39A6, UBD, SH3BGRL3, KRT17, PHLDA1, HLA-DQA1, SRSF3, STOM, CYBRD1, SPINT2, PFN1, CTSB, TACSTD2, HLA-DOA, L2HGDH, CST3, IGFBP3, RPL6, HLA-E, LOX, FLNB, CYP4V2, IFITM3, ARPC2, NDRG1, LDHB, MOXD1, ANXA2, SAT1, ERRFI1, KRT8, GLUL, ANXA1, ADK, DSG3, PYGL, RPL35A, CLCA2, EHD2, DDX3Y, FILIP1L, HIF1A, CDH3, PDLIM2, TRIT1, TMEM59, KCTD11, CALML5, PDPN, BNIP3, AVPI1, HNRNPA3, APOL1, LTBP1, ANXA8L1, CAV2, TMED9, LAMB3, HSPB1, B2M, TGFBI, MT1X, CDC42, EGLN3, SCML2, SNRPF, LCP1, IRF6, S100A2, GSDMC, METTL21A, ACTN1, SPINK6, NCF2, NAP1L1, VGLL3, CYB5R1, EPGN, RPS8, ZNF395, P4HA2, KLF6, AKR1C1, RAET1G, BHLHE40, SAA1, PAM, ENO1, RAB3B, APOL2, CPA4, RND3, HRH1, DAPK2, CLEC2B, PGK1, HSP90AB1, ORC4, AKR1C2, RNF144B, ABLIM2, TSPAN4, ANGPTL4, CDCP1, HSP90AA1, ASTN2, F3, IL18, HOPX, S100A10, CDKN1A, EEF1B2, MYL6, ZNF208, CD9, MYL12B, GJB2, PHB2, BMP8A, SERPINB5, TXNIP, PXN, TALDO1, PDZK1IP1, DUSP1, CCT5, CLDN19, RPS27A

Column: CAS-114-4732-s011.xlsx-Table_S13-Unnamed_7
Caption: enriched with the expression of EMT, invasion, and metastasis gene signatures (Figure 2A, Table **S13**)  Table S13  Click here for additional data file
Genes (50): EZR, TNFAIP3, ZFP36, ATF3, SLC47A1, PPP1R15A, MXD1, CXCL1, SDC4, S100A9, PTGS2, ICAM1, CD59, TNF, CXCL3, ETS2, GPRC5A, GEM, ANXA1, CSRNP1, PHLDA2, KRT7, IL1A, GADD45B, NFKBIA, JUNB, RND3, NFKBIZ, CXCL2, SAA1, DUSP1, TACSTD2, KLK13, ERRFI1, MYL12A, HCAR3, MT2A, KLF6, NR4A1, CCN2, PLAUR, NQO1, BHLHE40, CCL20, CDKN1A, IER2, PRDM1, LDHB, B4GALT1, NCOA7

Column: CAS-114-4732-s011.xlsx-Table_S13-Unnamed_8
Caption: enriched with the expression of EMT, invasion, and metastasis gene signatures (Figure 2A, Table **S13**)  Table S13  Click here for additional data file
Genes (139): ZNF793, CABP4, IKZF3, CLDN19, ARPC1B, BNIPL, PDLIM7, GGT6, BMP8A, B2M, ALCAM, S100A10, PDPN, MYL12B, KRT14, CFL1, KRT19, PTPRF, SLC9A4, CAV2, PTTG1, MYL6, PGD, RAB3IP, MUC20, ACTB, PPIB, ASTN2, S100A2, PFN1, TMEM212, CD47, OCLN, ZNF208, PSMB9, BSG, LAMC2, POTEE, NEDD8, MAB21L3, CTSB, ACTN1, GPX2, SHISA9, GDPD1, ORC4, TPM3, MYL12A, LY6E, UGT8, PSMA7, CAV1, TMSB10, CD59, FKBP9, NPFFR2, PARK7, TAGLN, LGALS1, TXNDC17, POU2F3, FTL, LAMB3, TMED9, TM4SF1, SHCBP1, CHRM3, H2AZ1, CDH3, ABCC9, POTEM, HLA-DOA, RAB3B, EIF4A2, TXNRD1, TMSB4X, TGFBI, ITGB1, PPM1K, POMP, ARGFX, ENO1, POTEF, HMGN2, TAGLN2, ZNF471, ITGA3, IFITM3, PPIA, METTL21A, ALDH3A1, UBD, TUBB6, PSME2, HTR3B, IVD, TUBA1B, SLC25A53, PGAM1, AKR1C2, SULT1E1, HLA-DQA1, ABCC5, L2HGDH, TPM4, CD9, HSPB1, GNG5, CDC42, SFN, SLCO1A2, SH3BGRL3, TNFRSF12A, ZNF850, ABCA4, MT2A, PDE7B, SYNPO2, ANXA5, PIWIL3, FAM227A, AURKA, SPARC, CYP2W1, CCNB1, AKR1C1, FEZ1, XKR5, PKM, RLF, MICOS10, SLC22A9, LDHA, RAN, OPHN1, PPP1CA, TRIT1, ARPC2, RAB11FIP1

Column: CAS-114-4732-s011.xlsx-Table_S13-Unnamed_9
Caption: enriched with the expression of EMT, invasion, and metastasis gene signatures (Figure 2A, Table **S13**)  Table S13  Click here for additional data file
Genes (321): RAB11FIP1, CAV2, ITGAV, HLA-DOA, ITGA5, SLC7A11, FKBP9, ABCA4, PHLDA1, PLEK2, SDC4, FREM2, P4HA2, KLF6, VGLL3, RPS27A, KRABD2, KRT6C, NLRP12, LOX, SULT1E1, ALDH3A1, FAM227A, ZFP36L2, IFITM2, PFN1, ACTB, IL18, ITGB4, CHRM3, BHMT2, HLA-B, TMBIM6, CNNM1, ASTN2, CD9, CPA4, TPM4, CD151, B4GALT1, CDH3, CCDC170, METTL21A, ADH7, TMEM59, CARHSP1, TFRC, ITGB1, LUZP1, HNRNPA3, ABCA9, IVD, BSG, TACSTD2, PLIN3, CYBRD1, NPFFR2, PPM1K, TLCD2, NT5E, ABCC9, XPNPEP3, UGT8, EREG, ZNF43, PDLIM2, CFL1, EPCIP, ZNF793, KRT7, PXN, PRKX, ZYX, CRMP1, EHD2, VDAC3, COL17A1, ADK, HSP90AA1, F3, GDPD1, TMEM212, SH3BGRL3, BMP8B, CALML5, IKZF3, CNGB1, FLNB, DST, OPHN1, RPL23A, AP3S1, CLDN19, MSH6, PGAM1, CHST6, AKR1B10, ACTN1, NDFIP2, MT1E, RAET1G, SLC38A2, PDLIM1, SEMA3B, MAGEA10, HLA-E, EIF4EBP1, ZFP14, PYGL, FLVCR1, PSMB9, SLC2A4, TIMP3, LDHB, EMP3, NPTN, PPIB, VIM, ANXA2, ABCC5, RPL13, SRSF3, KRT8, LTBP1, LOXL2, ANGPTL4, CAPN2, ETS2, L2HGDH, CDR2L, EEF1B2, TUBB6, ZNF286A, TNFRSF21, CYB5R1, LGALS1, SLC2A1, ORC4, ZNF737, LIMA1, SLC1A2, IDH1, FTL, MYH9, TMSB10, GSTM2, MDM4, STON2, F5, SYNPO2, MYL6, CLCA2, LPXN, TXNRD1, RPS8, DDX3Y, ERRFI1, MET, PDLIM7, FEZ1, C17orf75, HTR3B, TMED9, SAMD12, ETFB, HMGCS1, SPARCL1, ITGA6, RND3, TMEM14A, ZNF208, TAGLN2, ANXA8L1, TGFBI, ZNF738, COA6, APOL1, ZNF652, POTEM, CABP4, HSPB1, KRT14, LAMC2, ITGA3, CDCP1, SLC31A2, ZNF471, LONRF2, ZNF568, CALD1, RPL35A, ABCC1, RAB3B, KCNN3, GOSR1, ANXA1, TMEM220, KRT19, RNF125, LAMA3, LAMB3, COL1A2, POU6F1, AHNAK2, RHOC, SPARC, PDPN, S100A2, ECM1, SOX4, CHCHD10, MFAP5, SLC22A9, BST2, PRDX5, S100A11, BMP8A, THBS1, AKR1C1, HLA-DQA1, S100A10, CAV1, JAKMIP2, RAB3IP, MT2A, TM4SF1, KRT6A, ARPC2, NHERF1, AKR1C2, HRH1, PTPRS, AVPI1, TMSB4X, MUC20, CD47, LDHA, ENTPD1, CST3, SERPINB5, CD59, SLC7A2, UBD, MYL12A, MYL12B, CYP4V2, ETNK1, COXFA4L2, CAPG, CNN2, XKR9, CLIC1, TMBIM1, PHB2, ANKRD40CL, SHISA9, NDRG1, PGK1, SFN, MAGEA3, DSG3, TAGLN, LMNA, MPPED2, CASP14, IPMK, SEMA3C, DAPK2, ANTXR2, CTSB, B2M, CDC42, GSTM3, ZNF850, RUNDC1, SERPINE1, ARPC1B, SLC16A1, POTEF, ILK, ACTG1, PLAU, ENO1, ERAP2, ZNF528, NEK5, TALDO1, PSMD11, PRSS23, TRIT1, SPINT2, TNFRSF12A, MVP, PPT1, IFITM3, FHL2, PGD, EIF4A2, SCML2, RPL37, HIF1A, SLCO1A2, PDE6B, KRT5, MYO1E, MISO1, HSPD1, ANXA5, PLP2, GSTM4, GSDMC, PPIA, SLCO4A1, PTPRF, GUK1, MAB21L3, IGFBP3, AGTRAP, PKM, ICA1L, FLNA
